Paper: PMC11189239
Gene lists read by software from the paper's tables and supplementary files (Rummagene). Names were converted to human gene symbols, whatever the organism studied; row order is not kept.

Column: pone.0304870.s001.xlsx-miRNA_Targets-Target_Gene; pone.0304870.s004.xlsx-Sheet1-Target_Gene
Genes (1061): IGF2BP1, CYP2C9, NAA10, REL, SOCS1, HECTD2, ZNF763, MBNL2, NECTIN1, SLC27A1, DDX3X, BMPR2, PDGFC, PHB1, OIP5, SYK, BACE1, PRAP1, WBP1L, ST3GAL6, ARF4, MCM8, GATA3, CLDN2, CNOT6L, HSP90B1, RPTOR, NASP, ITGA6, ADORA2A, MTA2, SOX5, CD80, C3orf18, DYRK2, ANP32A, TP53, NFIA, NR1I2, FADD, TET2, DOCK1, MTMR3, FAM177A1, AQP4, LIMS1, GATM, PALS1, LDOC1, TIMP3, HMGCR, IGFBP2, RALA, TCEAL1, EPHA2, TSHZ3, ARHGDIA, MTFR1, SNCA, PAK1, IL2, TAL1, HOXA5, IL12A, CCL20, KLF6, DOCK5, NOTCH2, RAB40C, RGS3, RAVER2, PPP2R5E, CHORDC1, GNAI2, DND1, MXD1, TERF1, JARID2, EIF2S3, CCND3, TRPC6, BCL2L11, NEUROG1, KSR1, ARL4C, HOXB5, SMARCA4, LAMC1, SIRT1, PDCD10, SPI1, DNAJB11, CCDC6, FBN1, PBX3, TBPL1, PPARA, MAP4K3, CCNE2, RAB11FIP2, FMOD, BTG1, PLOD2, SNIP1, AHR, RUNX2, NPNT, SMAD7, CDH2, INSIG1, CHUK, FURIN, HBP1, E2F1, TRIM32, KAT2B, MTDH, KPNA2, MYD88, MEIS1, NAV3, STK11, HSPA4, NOD2, UNG, IRAK1, HPGD, PPIF, TGFB1, ATG4A, HELLS, ILF3, DRAM1, DUSP2, KEAP1, FGF9, COPS6, SMAD5, RICTOR, MTA1, COPS5, PDLIM5, PATZ1, NR5A2, ASZ1, MIEN1, CBX4, JMY, DNMT3A, GPR78, DNMT1, MAOA, DEDD, KLK6, LRRFIP1, NR1H3, CXCL12, ANKRD46, TCL1A, PCBP1, RASA1, SOCS3, PLAG1, ADAMTS6, AURKB, CDK7, CCND1, ZNRF3, CFH, TCF7, HMGA2, DAB2, BIRC6, ERBB4, SOX9, AGTR1, JAK1, MSH2, TRAF6, USP9X, CUL5, TET1, VIM, MARCKS, NAIP, TRAF5, LRP6, GJA1, TICAM2, YY1, SOS1, FGF7, PSME3, MSH6, RECK, SMN1, MYCBP, YOD1, BCL6, NTRK2, PRDX3, RASGRP1, TPD52, COL4A1, VSNL1, EED, IRS2, SLC2A4, HIPK3, ERN1, BRCA2, BCL2, FBXW7, PPP1R14C, MEF2D, ECT2, FOXA1, RPS6KB1, RUNX1, CTNNB1, LRP2, SH3PXD2A, EYA1, APOE, PAK2, SECISBP2, COL3A1, RARB, SREBF1, MLH1, PRKAA1, CCL5, BNIP3L, PPM1K, SERPINI1, MMP2, L1CAM, STMN1, OLFM4, SMAD3, TBC1D14, SOX2, IL1RAPL1, TNK2, SOX6, TGFBR1, SEL1L, SNAI3, LGALS1, SMARCD1, SERPINH1, BCL10, CASP7, PDGFA, FBXO11, TBK1, EIF4A2, ARTN, CARHSP1, UBQLN1, RHOB, CDK8, PCNA, TOX, LGALS9, NR3C1, MYBL2, ZIC3, EGLN1, SIKE1, ARL15, TICAM1, FUT4, UHRF1, RAB11FIP1, NUMB, TACC1, SEMA3A, CRKL, NFKB1, MTUS1, IFNB1, GSK3B, MAP3K5, CTCF, PDGFRA, GOLM1, CPEB2, CDKN2A, MAPK14, FEN1, HOMEZ, GDAP1, VEGFC, PTGS2, TP53BP2, UHRF2, CREBZF, NLRP3, PIM1, MT-CYB, GATA6, BIRC5, MATR3, ACVR1B, WNT1, CARD10, PLK2, CREB1, KMT5A, CDK2AP1, CPEB4, UBE2A, RAB5B, SUFU, MYH9, MECOM, BDNF, IL4, RHOT1, TUSC2, NCOA3, NF2, MYCN, LRRC59, NRAS, IL6, CDK6, FOXA2, FASLG, E2F6, BNIP3, TOPORS, SPRY2, NEDD9, ID4, TNFRSF10B, ABCC1, PHC2, PIK3CG, CHEK1, LRIF1, SMARCA5, XRCC2, ICAM1, ARMC2, MT1M, CEBPB, BMP1, FOS, IL11, ZBTB4, KDM3A, CHD1, NOS3, ARHGAP5, CYB5A, MMP24, PDCD4, CD68, TFAM, ESR1, TDG, MAFB, REST, PTMS, RAB21, MTOR, LDLR, BCLAF1, CTHRC1, RGS2, OLR1, CXCL8, KL, MT-CO2, HOXD10, MEOX2, ITGB1, DAXX, MMP16, TGFBI, BRCA1, PPARGC1A, EWSR1, CCL7, MTHFR, ZNF254, THRB, UBE2N, HMGA1, MSC, DUSP10, AGPAT2, KBTBD2, MYBL1, ZEB2, TRIM71, SRSF1, MYB, WNT10A, DOCK3, LFNG, ENG, HMOX1, NFIX, P4HA1, RB1, VCAM1, LOX, CDK4, IKBKB, NSD3, ZNF28, STUB1, APAF1, NET1, PRKCH, GRSF1, LOXL4, ECM1, CDC6, GEMIN4, PSMD9, KDM2A, PRKAR1A, KPNB1, FGFR1, SKI, CARD11, ARL2, FHIT, KIT, IGF2, ELN, MALT1, IRS1, PTGES2, ANAPC1, YAP1, MTTP, RASSF6, CYP2J2, ADAM17, TACC3, IL13RA1, CDK2, TM6SF1, HGF, BAX, SCARB1, TGIF1, TRIP13, CPEB1, IL12B, MXI1, MERTK, KIF1B, PURA, FGG, MAP2K7, APC, IFNGR1, RAF1, NAMPT, FMR1, POLD1, ILF2, DHX40, SLC6A4, HTR2C, CDS2, TGFB3, PTBP2, ANAPC16, NEO1, JUN, MLEC, CIAPIN1, ANXA1, CAMK2D, MAP2K3, NRP1, HDAC6, COL5A2, BACH1, SKP2, AMACR, RAP1B, MTAP, BRPF3, CDX2, TCF21, ABCA1, MAP3K2, BECN1, SAV1, POLR3G, AXIN2, TNFAIP3, NID1, CDC34, PLAT, ITGA3, PIK3C2A, PA2G4, MECP2, MMP15, PPP3CA, ULK2, CDK19, PTPN9, MEF2C, WNK1, JAG1, PAK4, PPM1D, HIVEP2, FH, DNAJA4, MCL1, CTBP2, VPS35L, H2AX, DDR1, GRB2, RAB5A, ROCK1, PTPN7, LDHA, VEGFA, IER2, MPL, CMPK1, S100B, JUNB, NFIB, NARS1, MAP3K10, CXCR2, ANXA2, CCL3, CTDSPL, COXFA4, MAP7, MORC3, REG4, JPH2, IL13, NCSTN, FAM135A, IGF2BP2, CIT, MAP2K6, NCOA1, EZH2, ICOSLG, LIF, AKT3, PHLPP2, TIAM1, MAP2K1, TLR2, TNFSF11, LGR4, PLOD3, PKNOX1, IRF5, CSF1R, RCBTB1, MAPK13, ROCK2, OSCP1, CXCL2, PITX1, BCAR1, ELAVL1, TGFBRAP1, CYLD, ELF4, SMARCA2, PLK1, MAPK1, PRDM1, IDH1, METTL13, PARP1, ABCB1, PRKCE, BCL9, SMAD4, NFAT5, FLT1, PAX6, FAS, RPS7, IL17RB, CYP2U1, ARID2, SREBF2, MITF, MBD2, PRDX6, RNF183, SIRT2, RRM2, ATG2B, DUSP4, CASZ1, MMP11, NR2C2, PIK3CD, EGFR, LAMC2, PRKAB1, KDR, NOTCH1, PTPRF, LATS2, KPNA4, CDC27, PPARG, TBX21, STX16, MYL9, JAK2, IKBKE, FGFR3, EIF2S1, CLDN1, TFRC, CSNK1A1, SERPINB5, PITPNC1, PTPN14, PHF14, HSF2, CASP8, MMP9, GRN, LARP1, CCN2, RNF2, PIK3CA, SOX17, NFKBIA, DVL2, MBNL1, CAV1, TWF1, WWP1, COL16A1, MYLIP, FZD4, CLDN10, LCORL, RGS5, PALD1, KLHL5, MTPN, WNT4, SDC4, IGF1R, MAF, PIK3R3, PCDH9, EGFL7, BCL11A, GRB10, TCF4, ERBB2, RFX6, MMP14, HIPK2, CCND2, MRPL18, FAM91A1, MARF1, RHO, TAF5L, MBNL3, TAB1, DNMT3B, RCOR1, TMEM54, TLE4, FAM199X, ADGRL4, LMO2, SOD3, CXCR4, FASN, FOXO3, SLC2A1, CCR7, CYP11B2, CORO1A, SMAD1, DNM1L, COPS8, PER1, NKX3-1, PIK3R1, DDIT4, DIRAS3, MSLN, TGIF2, TAB2, DUSP6, FGF2, PIAS3, RTN4, ST7L, ZNF611, RGS16, RHOA, IRF1, CPM, CSF1, SOCS6, RNF123, PDGFRB, RUNX3, CD40LG, GALNT7, GRIA2, ETS1, PKM, VPS18, MYLK, WIF1, GPS1, BMP7, OXTR, SIX2, ATG4D, CERS2, TLR3, IFNG, PRKN, SMAD2, IGF1, ANG, ACVR2A, AGO4, UQCRFS1, INTS6, VHL, HAS2, DET1, DKK2, TOB2, PTPN22, ZNF217, ILK, CRK, MMP3, FAM162A, DLL4, N4BP1, STAT5A, PROX1, CLU, SETD2, PLAUR, TUSC3, CDH1, SCAI, NTRK3, IRF2, TIMP2, PRKCD, INPP5D, SMO, NOS2, RASSF1, PDE4D, CDKN1C, IRAK2, MYC, FCGR2B, OPRM1, ITGA5, HIPK1, NKD2, BMPR1B, IFT38, LIN28A, PPP1R13B, ADCY9, ZNRD2, LOXL2, CKAP5, GLI3, ST8SIA4, PKN2, SPARC, ASCL1, HAX1, TGFBR2, NCAPG, ACTC1, ZHX2, ISCU, ATM, CEP83, TGFB2, CD44, MAP3K11, ADAM12, ZEB1, RHOC, SNAI2, TUT4, GLS2, IL32, ADGRE5, UBE2I, WNT3A, TWIST1, TAP1, ATP5F1B, TGFBR3, NKIRAS2, PDGFB, HNF4A, COL5A3, TRIB3, LASP1, FAF1, CEP41, RASAL2, ADAM9, MAP3K14, TMED7, MIF, RPS6KA4, MST1, SFPQ, E2F2, GCSAM, PCGF2, RELA, TEK, BAG4, UBR5, WNT2, ITGB8, NCAN, SERPINE1, MGMT, EXOSC2, CTNNBIP1, HSPA5, CAPRIN1, INPP5F, TRPS1, UVRAG, HOXB3, MYO10, SPP1, PTGER4, DICER1, FUT8, DERL1, CCN1, NDST1, PIK3R2, AGO1, PSAP, HK2, HRAS, DUSP5, PHLPP1, WWC1, SP1, TAB3, CDK1, TRAF7, MAP4K4, ATF6, SATB1, BMP6, SRF, MAP3K9, IL6R, HDAC4, FGA, FZD6, CBX7, APP, CEBPA, DKK1, NKRF, INPP4B, TNFSF10, SERBP1, ACLY, CTSC, BSG, AKT1, TSPAN14, NCOR2, GPM6B, ATXN1, ARPC5, FYRD1, SLPI, CDKN1A, TOM1, COL1A2, PSIP1, EDN1, GDF5, TPPP3, PTPN11, DDAH1, HNRNPK, PRDM4, CDC14A, STAT3, BMP4, CASP3, MAPK7, MDM2, ABCB9, CYP19A1, DUSP1, EPB41L3, BMF, ACVR1, ZHX1, MEN1, RNF11, HMGB1, TIMP1, ATG5, PIK3CB, LNX2, MMP7, XIAP, IKBKG, FIS1, CCNA2, COL1A1, FOXO1, CDKN1B, LIN28B, FANCM, CKS2, ITGB3, HIF1A, ZYX, KRAS, SHANK2, GLI1, PGR, MET, SSX2IP, SDCBP, STAT1, SNAI1, ADM, GOLT1A, ARHGAP19, SAP30L, PTK2, ANGPTL4, KLF4, COL4A2, CDC25A, TM9SF3, LDHB, TMEM92, ATG12, TP53INP1, CLTC, SPRED1, ARNT, HDGF, DHFR, PTEN, CD151, CARM1, MASTL, CPEB3, TRIM11, FSCN1, COL10A1, ARG2, TPM1, DOCK7, SULT1E1, VDAC1, RHOU, GCM1, NOS1, POSTN, MRPS27, GATA4, KLK10, MSH3, RAB1A, PTPN13, SP3, CDH5, DCUN1D2, GPD1L, WASF2, S100A8, ABCG2, ATG16L1, TP63, BTG2, DLL1, MEF2A, BBC3, CD274, LIN7A, RAD51, IL1B, RDH10, DLX5, RAX, HOXA9, BCL3, TRAK1, PKIA, FGF11, NRP2, CDC42, RAPGEF2, TERT, BMI1, AKT2, SAMHD1, RND1, NR2E1, BASP1, FGB, E2F5, NTF3, EGR1, PDE4A, CFTR, ERBB3, WEE1, SLC7A5, DOCK4, ARHGAP12, NLK, CAV2, ZNF652, STK4, BCL2L10, CADM1, TLR4, PICALM, RAC1, PPIC, CCNE1

Column: pone.0304870.s001.xlsx-Oligonucleotides-Unnamed_1; pone.0304870.s007.xlsx-Sheet1-Unnamed_2
Genes (9): ZNF367, RPS13, GAPDH, TBP, TWIST1, KLF11, CDKN1B, SNAI1, VIM
